Gene lists read by software from the paper's tables and supplementary files (Rummagene). Names were converted to human gene symbols, whatever the organism studied; row order is not kept.

Genes (89): ABCC4 ADAT1 ANXA3 BMPR2 CACNB2 CAMK1D CCDC134 CCL20 CDH10 CLK1 CLSTN1 CUL4A CUX1 DDHD1 DENND5B DNAJB1 DUSP6 EFNA1 ELK3 EPGN EPHA2 EXOC6B FBXL20 FGF2 FOXP2 GABRA3 GBP3 GDPGP1 GET3 GTPBP10 H3C7 HAX1 HBEGF HNRNPU HPS3 HPSE2 HSPA1A IFI35 IFIT2 IGF1R IL33R INTS5 KIAA0825 LPP LXN LY6K MAMDC2 MEOX1 MME NUP210 OGG1 PDE1A PHLDA1 PHLDA2 PIEZO2 PITPNC1 PLAUR PTPRS PXN RIMKLB RPL13A SESN2 SLC6A6 SLC7A2 SLF1 SMUG1 SNTB2 SORBS2 SORT1 SQOR SRA1 STEAP4 STOX2 STXBP1 SVOPL TBC1D2 TENM3 TMEM156 TMEM238 TMT1A TNFRSF10D TNFRSF12A TSHZ2 TTC4 TTPAL TUT4 UGDH YRDC ZNF195
Column: elife-110111-supp5.xlsx-DMKG_alone_2Fold-Gene_Symbol

Genes (42): ABCC4 ANXA3 BMPR2 CACNB2 CAMK1D CCL20 CLK1 CLSTN1 DENND5B DUSP6 EFNA1 ELK3 EPGN EPHA2 FGF2 FOXP2 GBP3 GET3 HSPA1A IFIT2 IL33R KIAA0825 LPP LY6K MAMDC2 MEOX1 PDE1A PHLDA1 PHLDA2 PLAUR RIMKLB SLC6A6 SLC7A2 SLF1 SORBS2 STEAP4 SVOPL TBC1D2 TMEM156 TMT1A TNFRSF10D TNFRSF12A
Column: elife-110111-supp5.xlsx-InfectionEffect_2Fold-Gene_Symbol

Genes (13): CACNB2 CCL20 DUSP6 EPGN FOXP2 IL33R LPP RIMKLB STEAP4 SVOPL TMT1A TNFRSF10D TNFRSF12A
Column: elife-110111-supp5.xlsx-DMKGsensitivity_2_5Fold-Gene_Symbol

Genes (9): CCL20 DUSP6 EPGN RIMKLB STEAP4 SVOPL TMT1A TNFRSF10D TNFRSF12A
Column: elife-110111-supp7.xlsx-Feuil1-Unnamed_1

Paper: PMC13668117 (part 3 of 3)
